Paper: PMC13743995
Gene lists read by software from the paper's tables and supplementary files (Rummagene). Names were converted to human gene symbols, whatever the organism studied; row order is not kept.

Column: CNS-32-e71236-s001.docx-11-Supplementary_Table_12_Results_of_the_associations_between_workplace_noise_exposure_and_plasma_proteins_ordinal_variable_FDR_0_05
Genes (229): AARSD1, ACE2, ACHE, ACP1, ACP5, ACRV1, ADA2, ADAM22, ADGRG1, AFP, ALDH3A1, ALPP, AMBP, AMPD3, ANGPTL4, ANXA10, AREG, ARG1, ARSA, ART3, ASGR1, BGLAP, BOC, BPIFA2, BPIFB2, BST2, C1R, C1RL, C2, C3, C9orf40, CA14, CA6, CAT, CCL17, CCL18, CCL20, CCL21, CCL22, CCL5, CD14, CD163, CD27, CD300LG, CD302, CD72, CD80, CD83, CD99L2, CDCP1, CDHR2, CEACAM5, CELA2A, CFH, CHGA, CHI3L1, CHIT1, CILP, CLEC4A, CNTN1, CNTN5, COL18A1, COL1A1, COL28A1, COX5B, CRHBP, CTHRC1, CTSD, CXCL12, CXCL14, CXCL17, DCBLD2, DLK1, DNAJA4, DPP7, F7, FCAR, FETUB, FGA, FGF23, FRZB, GALNT2, GAST, GDF15, GDF2, GFRAL, GGH, GIMAP7, GLA, GP2, GPNMB, GPR15LG, GPR37, GUSB, GZMB, HAGH, HAVCR1, HAVCR2, HBQ1, HHEX, HYAL1, ICAM1, ICAM5, IDUA, IFI30, IGDCC4, IL12RB1, IL18, IL18BP, IL1RN, IL36R, IL7R, INSL3, INSR, ITGA5, ITIH3, ITIH4, KEL, KITLG, KLK4, KYNU, L1CAM, LAMP3, LEPR, LGALS3, LGALS3BP, LGALS4, LGALS9, LILRB4, LRRC25, LTA4H, LTBP3, MANSC4, MEGF9, MEP1B, MFAP4, MILR1, MMP12, MMP7, MRC1, MSLN, MSR1, MSTN, MZB1, NAPRT, NCS1, NHLRC3, NOMO1, NOTCH3, NPL, NTRK3, OCLN, OMD, OSCAR, OSMR, PI16, PIGR, PILRA, PILRB, PKLR, PLA2G15, PLA2G2A, PLAUR, PLTP, PNLIPRP2, PON1, PON2, PRCP, PRDX2, PRKAR1A, PRSS8, PTPRF, PVR, RARRES2, REG3A, REG4, REN, RGMA, RGS8, ROBO1, SCGB1A1, SCGN, SCT, SERPIND1, SIGLEC1, SIGLEC7, SIGLEC9, SIRPB1, SIT1, SLAMF7, SLITRK2, SMPD1, SOD2, SPINK6, SPINT3, SPTLC1, SSC4D, SUSD5, TCN2, TFF1, TFF2, TFF3, TG, TGFBR3, TNC, TNF, TNFRSF10A, TNFRSF10B, TNFRSF12A, TNFRSF1B, TNFSF11, TNFSF13B, TNFSF8, TNR, TP53BP1, TPP1, TRAF3, TREM2, TXNDC15, TYRP1, UBAC1, UHRF2, ULBP2, VIT, VSIG2, VWC2, WFDC12, WFDC2, XPNPEP2

Column: CNS-32-e71236-s001.docx-13-Supplementary_Table_14_Results_of_the_associations_between_workplace_noise_exposure_and_plasma_proteins_no_noise_vs_1-5_years_FDR_0_05
Genes (11): ALPP, CDCP1, CLEC4A, CXCL17, GGH, HMBS, MANSC4, MILR1, TFF1, TREM2, VWC2

Column: CNS-32-e71236-s001.docx-14-Supplementary_Table_15_Results_of_the_associations_between_workplace_noise_exposure_and_plasma_proteins_no_noise_vs_5_years_FDR_0_05
Genes (98): ACP5, ADAM22, ADGRG1, AFP, ALDH3A1, AMBP, ANXA10, AREG, ARSA, ART3, ASGR1, BST2, CA6, CCL18, CCL20, CCL21, CCL5, CD14, CD83, CD99L2, CDCP1, CHGA, CHIT1, CNTN5, CTHRC1, CTSD, CXCL14, CXCL17, FETUB, FGA, FGF23, GAST, GDF15, GFRAL, GP2, GPNMB, GPR15LG, GPR37, GUSB, HAVCR1, HAVCR2, HYAL1, ICAM1, ICAM5, IDUA, IL18BP, INSL3, ITIH4, KLK4, LAMP3, LEPR, LGALS3, LGALS3BP, LGALS4, LGALS9, LILRB4, MANSC4, MMP12, MRC1, MSR1, MZB1, NHLRC3, NOMO1, NPL, NTRK3, OMD, OSMR, PIGR, PILRA, PILRB, PLAUR, PRSS8, PTPRF, RARRES2, REG4, REN, RGMA, RGS8, SCGB1A1, SCT, SIGLEC9, SPINK6, SPINT3, SSC4D, SUSD5, TCN2, TFF1, TFF2, TG, TNF, TNFRSF10B, TNR, TREM2, TXNDC15, TYRP1, VIT, VWC2, WFDC2

Column: CNS-32-e71236-s001.docx-19-Supplementary_Table_20_Results_of_the_associations_between_plasma_proteins_and_anxiety_disorder_FDR_0_05; CNS-32-e71236-s001.docx-28-Supplementary_Table_29_Detailed_protein_associations_with_anxiety_disorder_in_the_primary_training_and_testing_analyses
Genes (237): ACE2, ACVRL1, ADAM9, ADAMTSL2, ADGRG1, ADM, AGRN, ANGPT2, APOM, AREG, ASAH1, ASGR1, ATRAID, B2M, B4GALT1, BMPER, BST2, BTN3A2, C1QBP, C7, CA14, CA6, CCER2, CCL15, CCL19, CD274, CD276, CD302, CD4, CD40, CD79B, CD80, CD83, CD99L2, CDCP1, CEACAM5, CEMIP2, CES3, CHAD, CHCHD10, CHCHD6, CHGA, CHRDL1, CKAP4, CLMP, CLPP, COL18A1, COL4A1, COL5A1, COL6A3, COLEC12, CPM, CREG1, CRELD1, CRIM1, CRTAC1, CSF1, CST3, CSTB, CTSF, CTSL, CTSZ, CXADR, CXCL17, CXCL8, DCBLD2, DDAH1, DPY30, DTNB, ECHDC3, ECHS1, EDA2R, EDN1, EFCAB14, EFNA1, EFNA4, EGFR, ELN, ENPP7, EPHA2, ESYT2, F11R, FABP3, FABP4, FAM3C, FAP, FCAMR, FGF23, FGFBP3, FGFR4, FKBP4, FN1, FOLR1, FSTL1, FSTL3, GALNT10, GAST, GBP1, GDF15, GFRA1, GLA, GPNMB, GRPEL1, GUCA2A, GUSB, HAVCR1, HAVCR2, HGF, HPGDS, HS6ST2, IDUA, IFI30, IGF2R, IGFBP4, IGFBP7, IGFBPL1, IGSF8, IL10RB, IL12RB2, IL15, IL18, IL1R1, IL33R, IL4R, IMMT, ITGA11, ITGAM, ITGAV, ITGB2, ITGBL1, JAM3, LAIR1, LAMB1, LAYN, LETM1, LGALS1, LGALS4, LGALS9, LMNB2, LONP1, LRG1, LTBR, MAD1L1, MEP1B, MERTK, MMP7, MRC1, NAGPA, NCR3LG1, NCS1, NECTIN2, NHLRC3, NPC2, NPDC1, NPPC, NT5C1A, NTRK3, OCLN, ODAM, OSCAR, OXCT1, PALLD, PALM2AKAP2, PENK, PGA4, PI3, PIGR, PIK3IP1, PILRA, PILRB, PLA2G15, PLAUR, PLIN3, PLSCR3, PLXNB2, PRAP1, PRRT3, PRSS8, PSAP, PTPRF, PTPRS, PVR, QSOX1, RAB6A, RBFOX3, REN, RNASE1, RNASE4, RNASE6, RNASET2, RTBDN, SCARB2, SCARF1, SCRG1, SEPTIN8, SHISA5, SIGLEC10, SIGLEC8, SLMAP, SMPD1, SNAP25, SORCS2, SPINK1, SPON2, SRPX, STX8, SUSD4, SYT1, TAFA5, TCOF1, TFF2, TFF3, TGFB1, TGFBR2, THBS2, THY1, TIMP1, TNFRSF10A, TNFRSF10B, TNFRSF12A, TNFRSF13B, TNFRSF14, TNFRSF1A, TNFRSF1B, TNFRSF6B, TNFSF11, TPP1, TPSG1, TREM2, UBE2L6, ULBP2, VSIG2, VSIG4, WFDC2, WFIKKN1, YAP1, ZNRD2

Column: CNS-32-e71236-s001.docx-20-Supplementary_Table_21_Results_of_the_associations_between_plasma_proteins_and_MDD_FDR_0_05; CNS-32-e71236-s001.docx-29-Supplementary_Table_30_Detailed_protein_associations_with_MDD_in_the_primary_training_and_testing_analyses; CNS-32-e71236-s001.docx-33-Supplementary_Table_34_Detailed_protein_associations_with_MDD_in_the_primary_and_sensitivity_analyses
Genes (341): A1BG, ACAA1, ACE2, ACVRL1, ADA2, ADAM12, ADAMTS13, ADAMTS8, ADAMTSL2, ADGRF5, ADGRG1, ADM, AGR2, AIFM1, ALDH3A1, AMBP, AMIGO2, ANGPT2, ANXA10, APBB1IP, APLP1, APOM, AREG, ARSB, ASAH1, ASGR1, ASGR2, B2M, BAIAP2, BAX, BCAN, BCAT1, BST2, BTN3A2, C1RL, C7, C9, CA12, CA14, CA6, CALCA, CANT1, CBLN4, CCL15, CCL3, CCL5, CCL7, CD163, CD27, CD274, CD276, CD300E, CD302, CD34, CD36, CD4, CD5, CD72, CD74, CD79B, CD80, CD83, CDCP1, CDH2, CEACAM1, CEACAM5, CEACAM6, CEACAM8, CFB, CFH, CFHR5, CHCHD10, CHGA, CHI3L1, CKAP4, CLEC4D, CLEC5A, CLEC6A, CLEC7A, CNTN1, CNTN5, COL18A1, COL4A1, COL5A1, COL6A3, CPM, CRYBB2, CSF1, CST3, CTSL, CTSO, CTSZ, CXADR, CXCL11, CXCL8, CXCL9, DBI, DCBLD2, DDAH1, DLK1, DLL1, DPP7, DPY30, DSC2, ECHDC3, ECHS1, EDN1, EFNA1, EFNA4, EGFL7, EGFR, ELN, EPHA2, EPPK1, ESAM, FABP1, FAM3C, FAP, FAS, FCN1, FCRLB, FETUB, FGF12, FGFBP3, FGFR4, FGR, FN1, FOXO3, FSTL1, FSTL3, GAST, GCNT1, GDF15, GFER, GFRA1, GGH, GGT1, GIPC2, GKN1, GOLM2, GPKOW, GPNMB, GRN, GRPEL1, GSN, GUSB, HAVCR1, HAVCR2, HDGF, HEG1, HEPACAM2, HGF, HHEX, HMOX2, HPGDS, HPSE, HYAL1, ICAM1, IDUA, IFI30, IGF2R, IGFBP4, IGSF8, IL10, IL10RB, IL15, IL17F, IL18, IL18BP, IL18R1, IL19, IL1RN, IL2RA, IL33R, IL4R, IL6, ILKAP, IMMT, INSL3, ITGA11, ITGA5, ITGAV, ITGBL1, ITIH3, KIR3DL1, KLK4, KLRB1, KRT18, KRT19, LAIR1, LAMP3, LEP, LETM1, LGALS4, LGALS9, LILRA5, LMNB2, LRG1, LRIG1, LRRN1, LTBP3, MAD1L1, MAP1LC3A, MARCO, MDK, MEP1B, MERTK, METAP1D, MILR1, MME, MMP3, MMP7, MMP9, MPO, MRC1, MSR1, MVK, MYBPC2, NAGPA, NCR3LG1, NCS1, NDUFA5, NECTIN2, NHLRC3, NID1, NPC2, NPDC1, NT5C1A, NTRK3, NUCB2, OCLN, OLR1, OMG, OSCAR, OSM, OSMR, OXCT1, PAG1, PALM2AKAP2, PDZK1, PGF, PI3, PIGR, PKD1, PLA2G15, PLAUR, PLIN3, PLXNB2, POF1B, POLR2F, PON1, PRAP1, PRSS8, PRTN3, PSAP, PTPRF, PTX3, QPCT, QSOX1, RAB6A, RARRES2, RBFOX3, RBP5, REN, RNASE1, RNASE4, RNASE6, RNASET2, RNF149, RPS10, RRM2, SCARB2, SCARF1, SCGB1A1, SCGN, SCLY, SELENOP, SELP, SERPINA11, SERPINA3, SIAE, SIGLEC1, SIGLEC10, SIGLEC6, SIT1, SLAMF8, SMPD1, SOD2, SORCS2, SORT1, SPINK1, SPINK4, SPON2, TF, TFF2, TFF3, TGFA, TGFB1, THBS2, TIMP1, TMED10, TMED4, TMSB10, TNC, TNF, TNFRSF10A, TNFRSF10B, TNFRSF11A, TNFRSF11B, TNFRSF12A, TNFRSF14, TNFRSF1A, TNFRSF1B, TNFRSF4, TNFRSF6B, TNFRSF8, TNFRSF9, TNFSF11, TNFSF13, TNFSF13B, TNFSF14, TNR, TP53INP1, TPP1, TYMP, UBE2L6, UMOD, VCAM1, VEGFA, VNN2, VSIG2, VSIG4, VSIR, VWA1, VWF, WFDC2, WFIKKN1, WNT9A, XCL1, YAP1, ZNRD2

Column: CNS-32-e71236-s001.docx-21-Supplementary_Table_22_Significant_plasma_protein_mediators_of_the_association_between_workplace_noise_exposure_and_anxiety_disorder
Genes (58): ACE2, ADGRG1, AREG, ASGR1, BST2, CA14, CA6, CD302, CD80, CD83, CD99L2, CDCP1, CEACAM5, CHGA, COL18A1, CXCL17, DCBLD2, FGF23, GAST, GDF15, GLA, GPNMB, GUSB, HAVCR1, HAVCR2, IDUA, IL18, LGALS4, LGALS9, MEP1B, MMP7, NCS1, NHLRC3, NTRK3, OCLN, OSCAR, PIGR, PILRA, PILRB, PLA2G15, PLAUR, PRSS8, PTPRF, PVR, REN, SMPD1, TFF2, TFF3, TNFRSF10A, TNFRSF10B, TNFRSF12A, TNFRSF1B, TNFSF11, TPP1, TREM2, ULBP2, VSIG2, WFDC2

Column: CNS-32-e71236-s001.docx-22-Supplementary_Table_23_Significant_plasma_protein_mediators_of_the_association_between_workplace_noise_exposure_and_MDD
Genes (83): ACE2, ADA2, ADGRG1, ALDH3A1, AMBP, ANXA10, AREG, ASGR1, BST2, CA14, CA6, CCL5, CD163, CD27, CD302, CD72, CD83, CDCP1, CEACAM5, CHI3L1, CNTN1, CNTN5, COL18A1, DCBLD2, DLK1, DPP7, FETUB, GDF15, GGH, GPNMB, GUSB, HAVCR1, HAVCR2, HYAL1, ICAM1, IDUA, IL18, IL18BP, IL1RN, ITGA5, ITIH3, KLK4, LAMP3, LGALS4, LGALS9, LTBP3, MEP1B, MILR1, MMP7, MRC1, MSR1, NCS1, NHLRC3, NTRK3, OSCAR, OSMR, PIGR, PLA2G15, PLAUR, PON1, PRSS8, PTPRF, RARRES2, REN, SCGB1A1, SCGN, SIGLEC1, SIT1, SMPD1, SOD2, TFF2, TFF3, TNC, TNF, TNFRSF10A, TNFRSF10B, TNFRSF12A, TNFRSF1B, TNFSF11, TNFSF13B, TNR, TPP1, WFDC2

Column: CNS-32-e71236-s001.docx-31-Supplementary_Table_32_Detailed_associations_between_workplace_noise_exposure_and_plasma_proteins_in_the_primary_and_sensitivity_analyses
Genes (230): AARSD1, ACE2, ACHE, ACP1, ACP5, ACRV1, ADA2, ADAM22, ADGRG1, AFP, ALDH3A1, ALPP, AMBP, AMPD3, ANGPTL4, ANXA10, AREG, ARG1, ARSA, ART3, ASGR1, BGLAP, BOC, BPIFA2, BPIFB2, BST2, C1R, C1RL, C2, C3, C9orf40, CA14, CA6, CAT, CCL17, CCL18, CCL20, CCL21, CCL22, CCL5, CD14, CD163, CD27, CD300LG, CD302, CD72, CD80, CD83, CD99L2, CDCP1, CDHR2, CEACAM5, CELA2A, CFH, CHGA, CHI3L1, CHIT1, CILP, CLEC4A, CNTN1, CNTN5, COL18A1, COL1A1, COL28A1, COX5B, CRHBP, CTHRC1, CTSD, CXCL12, CXCL14, CXCL17, DCBLD2, DLK1, DNAJA4, DPP7, F7, FCAR, FETUB, FGA, FGF23, FRZB, GALNT2, GAST, GDF15, GDF2, GFRAL, GGH, GIMAP7, GLA, GP2, GPNMB, GPR15LG, GPR37, GUSB, GZMB, HAGH, HAVCR1, HAVCR2, HBQ1, HHEX, HMBS, HYAL1, ICAM1, ICAM5, IDUA, IFI30, IGDCC4, IL12RB1, IL18, IL18BP, IL1RN, IL36R, IL7R, INSL3, INSR, ITGA5, ITIH3, ITIH4, KEL, KITLG, KLK4, KYNU, L1CAM, LAMP3, LEPR, LGALS3, LGALS3BP, LGALS4, LGALS9, LILRB4, LRRC25, LTA4H, LTBP3, MANSC4, MEGF9, MEP1B, MFAP4, MILR1, MMP12, MMP7, MRC1, MSLN, MSR1, MSTN, MZB1, NAPRT, NCS1, NHLRC3, NOMO1, NOTCH3, NPL, NTRK3, OCLN, OMD, OSCAR, OSMR, PI16, PIGR, PILRA, PILRB, PKLR, PLA2G15, PLA2G2A, PLAUR, PLTP, PNLIPRP2, PON1, PON2, PRCP, PRDX2, PRKAR1A, PRSS8, PTPRF, PVR, RARRES2, REG3A, REG4, REN, RGMA, RGS8, ROBO1, SCGB1A1, SCGN, SCT, SERPIND1, SIGLEC1, SIGLEC7, SIGLEC9, SIRPB1, SIT1, SLAMF7, SLITRK2, SMPD1, SOD2, SPINK6, SPINT3, SPTLC1, SSC4D, SUSD5, TCN2, TFF1, TFF2, TFF3, TG, TGFBR3, TNC, TNF, TNFRSF10A, TNFRSF10B, TNFRSF12A, TNFRSF1B, TNFSF11, TNFSF13B, TNFSF8, TNR, TP53BP1, TPP1, TRAF3, TREM2, TXNDC15, TYRP1, UBAC1, UHRF2, ULBP2, VIT, VSIG2, VWC2, WFDC12, WFDC2, XPNPEP2

Column: CNS-32-e71236-s001.docx-32-Supplementary_Table_33_Detailed_protein_associations_with_anxiety_disorder_in_the_primary_and_sensitivity_analyses
Genes (236): ACE2, ACVRL1, ADAM9, ADAMTSL2, ADGRG1, ADM, AGRN, ANGPT2, APOM, AREG, ASAH1, ASGR1, ATRAID, B2M, B4GALT1, BMPER, BST2, BTN3A2, C1QBP, C7, CA14, CA6, CCER2, CCL15, CCL19, CD274, CD276, CD302, CD4, CD40, CD79B, CD80, CD83, CD99L2, CDCP1, CEACAM5, CEMIP2, CES3, CHAD, CHCHD10, CHCHD6, CHGA, CHRDL1, CKAP4, CLMP, CLPP, COL18A1, COL4A1, COL5A1, COL6A3, COLEC12, CPM, CREG1, CRELD1, CRIM1, CRTAC1, CSF1, CST3, CSTB, CTSF, CTSL, CTSZ, CXADR, CXCL17, CXCL8, DCBLD2, DDAH1, DPY30, DTNB, ECHDC3, ECHS1, EDA2R, EDN1, EFCAB14, EFNA1, EFNA4, EGFR, ELN, ENPP7, EPHA2, ESYT2, F11R, FABP3, FABP4, FAM3C, FAP, FCAMR, FGF23, FGFBP3, FGFR4, FKBP4, FN1, FOLR1, FSTL1, FSTL3, GALNT10, GAST, GBP1, GDF15, GFRA1, GLA, GPNMB, GRPEL1, GUCA2A, GUSB, HAVCR1, HAVCR2, HGF, HPGDS, HS6ST2, IDUA, IFI30, IGF2R, IGFBP4, IGFBP7, IGFBPL1, IGSF8, IL10RB, IL12RB2, IL15, IL18, IL1R1, IL33R, IL4R, IMMT, ITGA11, ITGAM, ITGAV, ITGB2, ITGBL1, JAM3, LAIR1, LAMB1, LAYN, LETM1, LGALS1, LGALS4, LGALS9, LMNB2, LONP1, LRG1, LTBR, MAD1L1, MEP1B, MERTK, MMP7, MRC1, NAGPA, NCR3LG1, NCS1, NECTIN2, NHLRC3, NPC2, NPDC1, NPPC, NT5C1A, NTRK3, OCLN, ODAM, OSCAR, OXCT1, PALLD, PALM2AKAP2, PENK, PGA4, PI3, PIGR, PIK3IP1, PILRA, PILRB, PLA2G15, PLAUR, PLIN3, PLSCR3, PLXNB2, PRAP1, PRRT3, PRSS8, PSAP, PTPRF, PTPRS, PVR, QSOX1, RAB6A, RBFOX3, REN, RNASE1, RNASE4, RNASE6, RNASET2, RTBDN, SCARB2, SCARF1, SCRG1, SEPTIN8, SHISA5, SIGLEC10, SIGLEC8, SLMAP, SMPD1, SNAP25, SORCS2, SPINK1, SPON2, SRPX, STX8, SUSD4, SYT1, TAFA5, TCOF1, TFF2, TFF3, TGFB1, TGFBR2, THBS2, THY1, TIMP1, TNFRSF10A, TNFRSF10B, TNFRSF12A, TNFRSF13B, TNFRSF14, TNFRSF1A, TNFRSF1B, TNFRSF6B, TNFSF11, TPSG1, TREM2, UBE2L6, ULBP2, VSIG2, VSIG4, WFDC2, WFIKKN1, YAP1, ZNRD2
